Paper: PMC11502319
Gene lists read by software from the paper's tables and supplementary files (Rummagene). Names were converted to human gene symbols, whatever the organism studied; row order is not kept.

Column: fonc-14-1451576.nxml-Table_2-geneticmutations
Genes (11): ALK BRAF EGFR ERBB2 KRAS MET NRAS PIK3CA RET ROS1 YES1

Column: Table1.xls-Sheet2-Unnamed_3
Genes (10): ALK BRAF EGFR ERBB2 KRAS MET NRAS PIK3CA RET ROS1
